Paper: PMC6436966
Source: Rummagene, which extracts columns of genes from supplementary tables. Genes are given as human symbols even where the study used another organism, and not in the table's order.

Column: NIHMS1510456-supplement-Sup_Table_5.xlsx-S5-Unnamed_3
Caption: primers for each mutation target using Primer 3, with product sizes less than 200bp (**Supplementary Table 5**)
Genes (58): DUSP22 NTRK3 CREB3L2 ETV5 U2AF1 NBPF20 NIN PCM1 PAX3 ERBB2 FANCD2 RPL22 KDM2B RUNX1 NUP214 SRSF3 PPP2R1A SPEN PRKDC FOXO1 TRIP11 ATRX EZH2 KRAS ARHGAP9 CSF1R ERG AKT3 TRIM24 PDE4DIP DDX41 HOXC11 ATM HDAC4 TP53 RNF213 RICTOR EP300 DOCK4 GLI1 TET2 PML SMC1A CBL FBXO31 KDM6A KMT2C AKT1 KMT2A RUNX1T1 ERBB3 NOTCH2 MEF2C NSD2 IDH2 SMAD4 NRAS NR4A3

Column: NIHMS1510456-supplement-Sup_Table_4.xlsx-S4-Table_S4_Antibodies_for_FACS_experiments
Caption: Alexa Fluor 700 CD123 and PE IL1RAP. A list of antibodies is provided in **Supplementary Table 4**
Genes (13): CD4 GYPA FUT4 CD19 CD33 CD14 IL3RA MME CD38 CD8A IL1RAP CD7 CD2

Column: NIHMS1510456-supplement-Sup_Table_2.xlsx-S2-Table_S2_Genes_for_targeted_capture_sequencing
Caption: recent genes of interest involved in the development of MDS and AML (Fig. 1a, **Supplementary Table 2**)
Genes (617): STAT5B MAP2K1 FBXO31 MAP3K1 DUSP9 LEF1 GNA11 NSD2 KIT CCND2 CCND3 NSD3 HRAS TBL1XR1 PTPN2 TAL2 P2RY8 BAP1 SDHC CDK6 KLHL6 NOTCH1 GRIN2A PTPN6 NCSTN CHIC2 H2BC12 BTLA EED CCN6 IKZF2 PRDM1 NOTCH2 FGFR2 IKBKE MDM4 ARID1A YY1AP1 INPP4B HDAC4 NUP98 RAP1GDS1 KRAS FANCE GADD45B FLYWCH1 FOXL2 HOXD13 SMAD7 FOXL2NB LPP MLLT6 RALGDS CXCL8 ASXL1 CSF1R MTOR FUS MUC1 MYCL PDGFRA NCOA2 ABL1 PDE4DIP PML MAP2K4 STAT6 VTCN1 CLTCL1 SMARCA1 HEY1 BRD4 CBFA2T3 BTG1 NF1 YPEL5 LMO2 CARS1 H1-2 CXCR4 FEV SPI1 EMSY EPOR CLTC CTCF GSK3B FOXP1 LYL1 HLF ARHGAP26 EWSR1 AKT2 MSI2 MYC PASK BARD1 ERG EGFR TFRC MIB1 PPP2R1A MET RPN1 PICALM LRRK2 CUX1 DNMT3A CDKN2A AFF4 PDGFRB H2AC16 LASP1 TP63 BIRC3 ELL SEC31A DDX6 ATM FANCF KMT2A APC STAT3 DOT1L IGF1R TRAF5 XPO1 HDAC7 ADGRA2 CD274 SDHA PRRX1 PDGFB NRAS BAALC IL3 FANCC FCGR2B MNX1 USP6 PIK3CA MUTYH KMT2B STAG2 TRIM24 ETV4 CNTRL ID3 TET3 SYK BCL10 NFKBIA FGFR1 KDM5C MED12 ELN GID4 RBM15 NR4A3 B2M BCL6 RARA TAF1 BTK MSH2 TFPT AKT1 ROS1 KIF5B DDR2 PTPN11 SMAD6 FBXW7 BCL9 VHL MAPK1 MAFB FANCA FLI1 PIK3R2 GPHN BCL11A TLX1 MITF TLX3 ICOS EIF4A2 HSP90AA1 SOX10 XBP1 TSHR FGF14 CHEK2 SSX1 CIC GATA1 TSC1 PAX5 ARNT EPHB1 TERT RUNX1T1 JARID2 JAK2 HDAC1 PTCH1 PRSS8 CKS1B PC PAX7 GLI1 ATF1 DTX1 MLLT1 VAMP3 CD70 JAK3 MALT1 HOXC11 BRCA2 ABI1 SETBP1 ETV1 FHIT CEP43 AURKA NFE2L2 CLP1 GATA3 FLT1 TFG CREB3L2 FGF10 H1-4 RPL22 CTNNA1 FAF1 NTRK1 WT1 TPM3 CIITA MYH11 SUFU ALK PTEN RASGEF1A CDKN2B DDX10 CD58 TPM4 ACTR1A IRF1 NTRK3 MYCN ZBTB16 NUMA1 CDK12 PHF6 ATIC FLT3 FRS2 POT1 TCL1A FGFR3 RNF43 RHOA PIK3CG TENT5C DNM2 EP300 BLM TNFRSF17 NT5C2 FNBP1 CBL SMO CTNNB1 MYB DAXX CHEK1 PIM1 IL1RAP SET ETS1 RICTOR HOXA13 SRSF3 BRAF CDX2 H3C2 ZNF384 CDK4 CD40LG BCR MPL CXCR2 ASMTL PAX3 H1-3 SH3GL1 RAD21 CDKN1B LMO1 SMARCB1 ACTB NUTM2A HSP90AB1 NSD1 IDH2 KAT6A ATR SDHB BCL2 SMC3 BCL2L2 GATA2 ARID2 CHD2 RB1 DDIT3 SF3B1 WDR90 JAZF1 SPOP ZNF217 RHOH GNA13 STAT4 IDH1 BCL3 CXCR1 CDK8 MYH9 PDCD1 PRDM16 MECOM PALB2 SMC1A NCOR2 BCL11B MAP3K14 TRIP11 ZNF703 FLT4 CSF3R TNFRSF14 RUNX1 PLAG1 BTG2 ARFRP1 TP53 HLX KEAP1 TYK2 FLCN TET1 MSH3 NACA RNF213 BCOR RELN DOCK4 MAP2K2 ITK MEN1 KDR PPP1CB KDM5A SEPTIN9 SOCS2 CAMTA1 PHF1 TEC SATB1 GNAS FGF4 PER1 NUP214 GNAQ AXIN1 TRAF2 ZNF521 HMGA2 MKI67 CDC73 KDSR NKX2-1 HGF HOXD11 CDKN2C ZMYM2 RPTOR MEF2B FOXO4 CILK1 CHN1 ELP2 PGAP3 SMAD2 NUP210L MYO18A ZRSR2 H2BC11 FGF6 PCSK7 RUNX2 ATRX CPS1 MAP3K7 GMPS FBXO11 TMPRSS2 POU2AF1 HOXA3 ABL2 ZNF24 IRF4 ZMYM3 FOXO1 MRTFA CRLF2 TOP1 CD276 HMGA1 AFF1 EPHA3 PSIP1 SS18 CCND1 HOXC13 RPS12 MAP3K6 SOX2 PAFAH1B2 JUN EPS15 DDX3X AXL CDH1 IL7R PDCD1LG2 SOCS1 AKT3 ETV5 SEPTIN6 MRE11 CREBBP IKZF1 ELF4 ARHGEF12 CD79A HHLA2 SUZ12 IRF8 NFKB2 MLF1 ATG5 IL21R ATP5MK MLH1 KDM6A TGFBR2 MLLT10 TAF15 FGF3 SEPTIN5 CALR NIN KDM4C TTL BCL7A TAGLN HOXA9 SRSF2 CRKL SDHD FSTL3 MDM2 FANCL ERBB2 MCL1 CAD SLC1A2 SGK1 CREB3L1 ARHGAP9 ETV6 SMAD4 PCLO HERPUD1 CBFB OMD STK11 CEBPA JAK1 CTLA4 NPM1 LRP1B LASP1NB TNFAIP3 ECT2L CCNE1 BRCA1 NF2 TET2 PTK7 FAS PRKDC CDC50A BRSK1 NTRK2 EZH2 IKZF3 FOXP3 MEF2C TNFRSF11A HNF1A H2BC17 PIK3CD DDX41 FANCG PRKAR1A MYD88 TGFBR3 PBRM1 MSN CD28 EPHA5 AR MSH6 DEK TGFBR1 CD79B SERP2 SRC LCP1 BACH1 COL1A1 H2AC6 S1PR2 TUSC3 EML4 CARD11 TSC2 APH1A TRAF3 IRS2 GNA12 H2AC17 CSF1 PBX1 SOCS3 PAG1 MAF ARAF AMER1 SMARCA4 MN1 NDRG1 NBPF20 FOXO3 ERBB4 EBF1 HIP1 FGF19 TFE3 HOXA11 FGFR4 FANCD2 TCF3 RAD51 MAGED1 CCT6B BCORL1 RABEP1 GTSE1 NOD1 PTPRO H2AC11 TAL1 SMAD3 U2AF2 EPHA7 PLCG2 ACSL6 SETD2 PDK1 PCBP1 RAD50 ESR1 DUSP22 PIK3CB INPP5D DUSP2 PDCD11 ERBB3 NUP93 TLL2 STAT5A RPL10A GAS7 INHBA RAF1 RET PCM1 CD36 U2AF1 PAK3 FGF23 KDM2B EXOSC6 KMT2C SPEN PIK3R1 FCRL4 CD22 AURKB

Column: NIHMS1510456-supplement-Sup_Table_3.xlsx-S3-Unnamed_6
Caption: each of the cell populations by comparing to the germline control (Fig. 1a and **Supplementary Table 3**)
Genes (255): ATP5MK RNF43 BCL11A DDX6 MAPK1 PALB2 GSK3B NTRK2 ABL2 NIN RNF213 KDM2B PAK3 AKT1 CSF1R ERBB3 SUZ12 INPP5D PGAP3 FNBP1 TRAF3 MPL KDM5C NF1 GATA1 JAK1 CTNNB1 FGFR2 JAK2 LASP1NB FRS2 PSIP1 ARAF SPOP STAT5B CBL NBPF20 SYK EMSY MUC1 TAF1 ADGRA2 IKZF1 BIRC3 PAX3 H2BC11 CSF3R MSI2 TP53 TET1 B2M KIF5B SF3B1 PASK HLX MEN1 NUTM2A SPEN KMT2A SMAD7 FOXL2NB MCL1 MYCL ETV5 SMAD4 CD28 IKZF3 ZMYM3 MSH2 PDK1 RELN EP300 MLF1 ZNF217 DUSP22 ASXL1 HGF IL1RAP NSD2 TRIP11 EML4 ATM RET CILK1 AXL GNAS PIK3R1 CDH1 MN1 GLI1 CHN1 SUFU EPHA5 RPS12 CDK8 MLLT10 ACSL6 U2AF1 HDAC7 RPL10A H2AC17 SRSF3 FOXP1 GRIN2A MET RARA NSD1 DUSP9 KDSR EZH2 LASP1 FGF19 KDR HOXA13 CHD2 FGF23 NT5C2 PPP2R1A FLT1 ESR1 NSD3 RUNX1T1 MYO18A RUNX1 NUP214 FGFR4 ATRX TCL1A PCLO MIB1 MAF CHEK2 CREB3L2 NOTCH2 NPM1 IRF8 DDX41 MYB CIC HNF1A MAP2K1 PICALM SH2B2 RAD50 CUX1 FOXP3 MEF2C RICTOR PDGFRA BLM KMT2C CLTC TFG KDM4C AKT3 ECT2L KMT2B JAK3 TERT KRAS NR4A3 NF2 CD36 HOXC11 CXCR2 NDRG1 ARHGAP9 CPS1 SMC1A SATB1 TPM3 ARHGEF12 ERBB4 RBM15 SMAD3 TNFRSF11A ERBB2 TRIM24 TNFAIP3 NFKB2 NUP210L PDGFB TFRC NTRK1 MLLT6 ARID1A PAG1 MAP2K4 ELF4 POT1 PTPN11 MDM4 IL7R NRAS ACTR1A KDM6A PDE4DIP RAF1 FANCC IDH1 TGFBR3 IL21R CHD5 TLL2 MSN APC FLT3 IKZF2 DDR2 XPO1 HDAC4 CIITA TLX1 VAMP3 TRAF5 HEY1 FBXO31 PIK3CD PRKDC DOCK4 FANCD2 IDH2 PDCD1 SOCS2 PTPN2 ZNF521 ETV4 GTSE1 RPL22 RAP1GDS1 MAP3K7 SETBP1 ZMYM2 TAF8 KDM5A BTG1 FOXO1 STAT5A SEPTIN9 FLT4 TET2 TAGLN SET IGF1R PCM1 KIT FGF10 DOT1L SEPTIN6 COL1A1 AFF4 PML ERG ETV6 NTRK3
